Paper: PMC4193960
Source: Rummagene, which extracts columns of genes from supplementary tables. Genes are given as human symbols even where the study used another organism, and not in the table's order.

Column: 1755-8794-7-58-S8.docx-0-Urine_proteins
Caption: 40 dyspnea and 13 control profiles. The analysis identified 12,340 unique peptides corresponding to 9**8**  Additional file 8Proteins reliably identified in common from BAL (n = 79) and urine (n = 74) from Additional files3&4 are listed by their UniProt accession identifiers. The proteins in common from BAL and urine are listed as well  Click here for file
Genes (44): AHSG, AMBP, APOD, AZGP1, CADM4, CCN5, CD14, CD248, CD44, CD55, CD59, CD99, CHGB, CSF1, CUBN, DEFB1, EFEMP1, FLNA, GNS, HAMP, HMCN1, IGSF8, KLK1, LAIR1, LAIR2, LMAN2, MATN4, MRS2, MT3, PPP1CA, PRSS3, PTGDS, PVR, QPCT, REG1A, ROBO4, SBSN, TFF3, THY1, TYRP1, VGF, WFDC2, XYLT1, YIPF3

Column: 1755-8794-7-58.nxml--Unnamed_0; 1755-8794-7-58.nxml--BAL_proteins_uniprot_ID
Caption: Six proteins TRY6, KV404, K2C1, HPT, FETUA, and TFF**3**  Proteins upregulated in BAL from a subset STAMPEDE subjects (21, 13, 46, 15, 9, 25, 17, 19, 36, 35), after cluster analysis (Figure 2)ANT3AACTA1AG1A1BGHEMOAPOA2APOA1PZPA2MGHBDHBAHBB
Genes (11): A1BG, APOA1, APOA2, ERVMER34-1, HBB, HBD, ORM1, PZP, SCN2A, SERPINA3, SLC25A6
